Paper: PMC3156317
Gene lists read by software from the paper's tables and supplementary files (Rummagene). Names were converted to human gene symbols, whatever the organism studied; row order is not kept.

Column: 13277_2011_198_MOESM2_ESM.doc-0-Molecule
Caption: APAF1 apoptotic peptidase activating factor, ATG autophagy-related gene, BAK1 BCL**2**  Molecules involved in p53-dependent cellular processes and regulation of p53 activity whose expression is upregulated in C85 cells during establishment of methotrexate-induced senescence. (DOC 94 kb)
Genes (30): THBS1, GADD45G, ATG4D, BECN1, ATG4A, CASP10, RRM2B, BAX, GADD45B, CCNG1, BAK1, PERP, KAT2B, CDKN1A, BRCA1, LMNA, FAS, ATG4B, CASP9, MAP1LC3B, DRAM1, ATG12, CASP7, ATG16L1, GADD45A, SPTAN1, ATG16L2, APAF1, PCNA, MDM2

Column: 13277_2011_198_MOESM4_ESM.doc-0-Molecule
Caption: ATP2A2/ATP2B**4**  Molecules involved in vitamin D receptor/retinoid receptor (VDR/RXR) and calcium signaling whose expression is upregulated in C85 cells during establishment of methotrexate-induced senescence. (DOC 68 kb)
Genes (24): PRKAG2, TRPV6, MXD1, ITPR1, IGFBP3, PRKAR1B, CALM2, CACNA1C, CAMK2G, ITPR3, PDGFA, CDKN1A, CAMK2D, PPP3CC, SERPINB1, IGFBP6, ATP2A2, PPARD, GADD45A, SEMA3B, CALM3, VDR, CST6, ATP2B4
